Paper: PMC6163216
Gene lists read by software from the paper's tables and supplementary files (Rummagene). Names were converted to human gene symbols, whatever the organism studied; row order is not kept.

Column: ijms-19-02668.nxml--Gene
Caption: in human pigmentation, including SNPs that had not previously been implicated in pigmentation [32] (**Table 1**)  SNP positive selection per gene and population. Gene locus, SNP (ancestral > derived allele), population and reference are indicatedMC1RSLC24A5SLC45A2OCA2ASIPTYRTYRP1KITLGIRF4SLC24A4MFSD12DDB1TMT38HERC2SMARCA2VLDLRSNX13
Genes (16): IRF4, KITLG, MFSD12, DDB1, SLC24A4, ASIP, MC1R, OCA2, SMARCA2, HERC2, SNX13, TYRP1, SLC45A2, TYR, VLDLR, SLC24A5
